Paper: PMC7274159
Source: Rummagene, which extracts columns of genes from supplementary tables. Genes are given as human symbols even where the study used another organism, and not in the table's order.

Column: fimmu-11-01081.nxml--PRR_adaptor
Caption: cells (97). Downstream effects of innate immune sensing in T cells are summarized in **Table 2**  Innate immune sensing in T cellsMyD88TLR2TLR3TLR4/MyD88TLR4TLR7TLR9/MyD88RIG-ILPG2STINGNLRC3Unknown nucleic acid sensor
Genes (7): TLR3, TLR2, RIGI, STING1, TLR7, NLRC3, TLR4
